Gene lists read by software from the paper's tables and supplementary files (Rummagene). Names were converted to human gene symbols, whatever the organism studied; row order is not kept.

Genes (6): BCL6, HHIPL2, KCNF1, MMD, NXPE2, STARD13
Column: ijms-19-03610.nxml--Gene
Caption: cis target genes were predicted for DE lncRNAs in LSO and SFO treatments, respectively (**Table 5**)  Potential cis target genes for differentially expressed lncRNAs in linseed oil and safflower oil treatmentsKCNF1STARD13BCL6NXPE2HHIPL2MMD

Paper: PMC6274745
